Paper: PMC13670810
Gene lists read by software from the paper's tables and supplementary files (Rummagene). Names were converted to human gene symbols, whatever the organism studied; row order is not kept.

Column: 12934_2026_3062_MOESM1_ESM.docx-3-Gene
Genes (5): HSF1, GZF1, TRIM3, KLF1, HAP1
